Paper: PMC11832118
Source: Rummagene, which extracts columns of genes from supplementary tables. Genes are given as human symbols even where the study used another organism, and not in the table's order.

Column: biolopen-14-061630.nxml-Table_2-Gene_name
Genes (20): ASCL1 CCDC124 CREB3L3 EMX1 HNF1A HNF4A HSF1 MLXIPL NKX2-5 NR1I2 NR1I3 ONECUT2 PHB1 PPARA RXRB SCX SLC2A4RG TCF15 THAP4 ZNF771

Column: biolopen-14-061630.nxml-Table_3-Gene_name
Genes (20): CC2D1A CCDC124 ESRRA HSF1 MAF1 NKX2-5 NR2F6 PHB1 RXRB SCX SLC2A4RG TCF15 THAP3 THAP4 ZBTB48 ZNF414 ZNF524 ZNF580 ZNF771 ZNF775

Column: biolopen-14-061630-FileS1.xlsx-S3_File-CowSymbol
Genes (1061): AADAT AARS2 AASS ABAT ABCA9 ABCB10 ABCB6 ABCB7 ABCB8 ABCD1 ABCD2 ABCD3 ABHD10 ABHD11 ACAA1 ACAA2 ACACB ACAD10 ACAD11 ACAD8 ACAD9 ACADL ACADM ACADS ACADSB ACADVL ACAT1 ACCS ACLY ACO2 ACOD1 ACOT11 ACOT13 ACOT2 ACOT7 ACOT9 ACP6 ACSF2 ACSF3 ACSL1 ACSL6 ACSM1 ACSM2B ACSM3 ACSM4 ACSM5 ACSS1 ACSS3 ADCK1 ADCK2 ADCK5 ADCY10 ADHFE1 AFG1L AFG3L2 AGK AGMAT AGPAT4 AGPAT5 AGXT AGXT2 AHCYL1 AIFM1 AIFM2 AIFM3 AK2 AK4 AKAP1 AKAP10 ALAS1 ALAS2 ALDH18A1 ALDH1B1 ALDH1L1 ALDH1L2 ALDH2 ALDH3A2 ALDH4A1 ALDH5A1 ALDH6A1 ALDH7A1 ALDH9A1 ALKBH1 ALKBH7 AMACR AMT ANGEL2 ANTKMT APEX1 APOO APOOL ARF5 ARG2 ARL2 ARMC10 ARMCX1 ARMCX2 ARMCX3 ATAD1 ATAD3A ATP23 ATP5F1A ATP5F1B ATP5F1C ATP5F1D ATP5F1E ATP5IF1 ATP5MC3 ATP5ME ATP5MG ATP5MJ ATP5MK ATP5PB ATP5PD ATP5PF ATP5PO ATPAF1 ATPAF2 ATPSCKMT AUH AURKAIP1 BAD BAK1 BAX BBC3 BCAT2 BCKDHA BCKDHB BCKDK BCL2 BCL2A1 BCL2L1 BCL2L11 BCL2L13 BCL2L2 BCO2 BCS1L BDH1 BID BLOC1S1 BNIP3 BNIP3L BOK BOLA1 BOLA3 BPHL C1QBP CA5A CA5B CARS2 CASP3 CASP8 CASP9 CAT CBR3 CBR4 CCDC127 CCDC51 CCDC90B CDK5RAP1 CEP89 CHCHD1 CHCHD10 CHCHD2 CHCHD3 CHCHD4 CHCHD5 CHCHD6 CHCHD7 CHDH CHPT1 CISD1 CKMT1A CKMT2 CLPB CLPP CLPX CLYBL CMC1 CMC2 CMC4 CMPK2 COA1 COA3 COA4 COA5 COA6 COA7 COA8 COASY COMT COMTD1 COQ10A COQ10B COQ2 COQ3 COQ4 COQ5 COQ6 COQ7 COQ8A COQ8B COQ9 COX10 COX11 COX14 COX15 COX16 COX17 COX18 COX19 COX20 COX4I1 COX4I2 COX5A COX5B COX6A1 COX6A2 COX6B1 COX6B2 COX7A1 COX7A2 COX7A2L COX7B COX7B2 COX8A COXFA4 CPOX CPS1 CPT1A CPT1B CPT1C CPT2 CRAT CRLS1 CROT CRY1 CRYZ CS CSKMT CYB5B CYB5R3 CYC1 CYP11A1 CYP24A1 CYP27A1 CYP27B1 D2HGDH DAP3 DARS2 DBI DBT DCAKD DCXR DDX28 DECR1 DELE1 DGUOK DHODH DHRS1 DHRS4 DHRS7B DHTKD1 DHX30 DIABLO DLAT DLD DLST DMAC2 DMAC2L DMGDH DMPK DNA2 DNAJA3 DNAJC11 DNAJC15 DNAJC28 DNAJC30 DNAJC4 DNLZ DNM1L DTYMK DUS2 DUT EARS2 ECH1 ECHDC1 ECHDC2 ECHDC3 ECHS1 ECI1 ECI2 ECSIT EFHD1 EHHADH ELAC2 ENDOG EPHX2 ERAL1 ETFA ETFBKMT ETFDH ETFRF1 ETHE1 EXD2 EXOG FABP1 FAHD1 FAHD2A FAM162A FAM185A FARS2 FASN FASTK FASTKD1 FASTKD2 FASTKD3 FASTKD4 FASTKD5 FBXL4 FDPS FDX1 FDX2 FDXR FECH FH FHIT FIS1 FKBP10 FKBP8 FLAD1 FMC1 FOXRED1 FPGS FTMT FUNDC1 FUNDC2 FXN GADD45GIP1 GARS1 GATB GATC GATD3 GATM GCAT GCDH GCSH GDAP1 GFER GFM1 GFM2 GHITM GLOD4 GLRX2 GLRX5 GLS2 GLUD1 GLYAT GLYCTK GOLPH3 GOT2 GPAM GPAT2 GPD2 GPT2 GPX1 GPX4 GRHPR GRPEL1 GRPEL2 GRSF1 GSR GSTK1 GSTZ1 GTPBP10 GTPBP3 GTPBP6 GUF1 GUK1 HADH HADHA HADHB HAGH HAO2 HARS2 HCCS HDHD3 HDHD5 HEBP1 HEMK1 HIBADH HIBCH HIGD1A HIGD2A HINT1 HINT2 HINT3 HMGCL HMGCS2 HOGA1 HPDL HSCB HSD17B10 HSD17B4 HSDL1 HSDL2 HSPA9 HSPE1 HTATIP2 HTRA2 IARS2 IBA57 IDE IDH2 IDH3A IDH3B IDH3G IDI1 IMMP1L IMMP2L IMMT ISCA1 ISCA2 ISCU ISOC2 IVD KARS1 KGD4 KMO KYAT3 L2HGDH LACTB LACTB2 LAP3 LARS2 LDHB LDHD LETM1 LETM2 LETMD1 LIAS LIG3 LIPT1 LIPT2 LONP1 LRPPRC LYPLA1 LYPLAL1 LYRM1 LYRM2 LYRM4 LYRM7 LYRM9 MACROD1 MAIP1 MALSU1 MAOA MAOB MARCHF5 MARS2 MAVS MCAT MCCC1 MCCC2 MCCD1 MCEE MCL1 MCRIP2 MCU MCUB MCUR1 MDH2 ME2 ME3 MECR METAP1D METTL15 METTL17 METTL4 METTL5 METTL8 MFF MFN1 MFN2 MGARP MGME1 MGST1 MGST3 MICOS10 MICOS13 MICU1 MICU2 MICU3 MIEF1 MIEF2 MIGA1 MIGA2 MIMS1 MIMS2 MIPEP MIX23 MLYCD MMAA MMAB MMADHC MMUT MOCS1 MPC1 MPC1L MPC2 MPST MPV17 MPV17L MPV17L2 MRM2 MRPL10 MRPL11 MRPL12 MRPL13 MRPL15 MRPL16 MRPL17 MRPL18 MRPL19 MRPL2 MRPL20 MRPL21 MRPL22 MRPL23 MRPL24 MRPL27 MRPL28 MRPL3 MRPL30 MRPL32 MRPL33 MRPL34 MRPL35 MRPL36 MRPL37 MRPL38 MRPL39 MRPL40 MRPL41 MRPL42 MRPL43 MRPL44 MRPL46 MRPL47 MRPL48 MRPL49 MRPL50 MRPL51 MRPL52 MRPL53 MRPL54 MRPL55 MRPL57 MRPL58 MRPL9 MRPS10 MRPS11 MRPS12 MRPS14 MRPS15 MRPS16 MRPS17 MRPS18A MRPS18C MRPS2 MRPS21 MRPS22 MRPS23 MRPS24 MRPS25 MRPS26 MRPS27 MRPS28 MRPS30 MRPS31 MRPS33 MRPS34 MRPS35 MRPS5 MRPS6 MRPS7 MRPS9 MRRF MRS2 MSRA MSRB2 MSRB3 MT-ATP6 MT-ATP8 MT-CO1 MT-CO2 MT-CO3 MT-CYB MT-ND1 MT-ND2 MT-ND3 MT-ND4 MT-ND4L MT-ND5 MT-ND6 MTARC1 MTARC2 MTCH1 MTCH2 MTERF1 MTERF2 MTERF3 MTERF4 MTFMT MTFP1 MTFR1 MTFR1L MTFR2 MTG1 MTG2 MTHFD1L MTHFD2 MTHFD2L MTHFS MTIF2 MTIF3 MTO1 MTPAP MTRES1 MTRF1 MTRF1L MTRFR MTX1 MTX2 MTX3 MUL1 MUTYH MYG1 MYO19 NADK2 NAGS NARS2 NAXD NAXE NBR1 NDUFA1 NDUFA10 NDUFA11 NDUFA12 NDUFA13 NDUFA2 NDUFA3 NDUFA5 NDUFA6 NDUFA7 NDUFA8 NDUFA9 NDUFAB1 NDUFAF1 NDUFAF2 NDUFAF3 NDUFAF4 NDUFAF5 NDUFAF6 NDUFAF7 NDUFAF8 NDUFB1 NDUFB10 NDUFB11 NDUFB2 NDUFB3 NDUFB4 NDUFB5 NDUFB6 NDUFB7 NDUFB9 NDUFC1 NDUFC2 NDUFS1 NDUFS2 NDUFS3 NDUFS4 NDUFS5 NDUFS6 NDUFS7 NDUFS8 NDUFV1 NDUFV2 NDUFV3 NEU4 NFS1 NFU1 NGRN NIF3L1 NIPSNAP1 NIPSNAP2 NIPSNAP3A NIT1 NIT2 NLN NLRX1 NME3 NME4 NME6 NNT NOCT NRDC NSUN2 NSUN3 NSUN4 NT5DC2 NT5DC3 NT5M NTHL1 NUBPL NUDT13 NUDT19 NUDT2 NUDT5 NUDT6 NUDT9 OAT OCIAD1 OCIAD2 OGDH OGDHL OGG1 OMA1 OPA1 OPA3 OSBPL1A OSGEPL1 OTC OXA1L OXCT1 OXLD1 OXNAD1 OXR1 OXSM PABPC5 PAICS PAM16 PANK2 PARK7 PARL PARS2 PC PCBD2 PCCA PCCB PCK2 PDE12 PDE2A PDF PDHA1 PDHA2 PDHB PDHX PDK1 PDK2 PDK3 PDK4 PDP1 PDP2 PDPR PDSS1 PDSS2 PET100 PET117 PEX11B PGAM5 PGS1 PHB1 PHB2 PHYH PICK1 PIF1 PINK1 PITRM1 PLD6 PLPBP PLSCR3 PMAIP1 PMPCA PMPCB PNKD PNPLA8 PNPO PNPT1 POLB POLDIP2 POLG POLG2 POLQ POLRMT PPA2 PPIF PPM1K PPOX PPTC7 PRDX2 PRDX3 PRDX4 PRDX5 PRDX6 PRELID1 PRELID2 PRELID3A PRELID3B PREPL PRIMPOL PRKACA PRKN PRODH PRODH2 PRORP PRSS35 PRXL2A PTCD1 PTCD2 PTCD3 PTGES2 PTGR3 PTPMT1 PTRH1 PTRH2 PUS1 PUSL1 PXMP2 PXMP4 PYCR1 PYCR2 PYURF QDPR QRSL1 QTRT1 RAB24 RAB5IF RARS2 RBFA RCC1L RDH13 RDH14 REXO2 RFK RHOT1 RHOT2 RIDA RMDN1 RMDN3 RMND1 RNASEH1 ROMO1 RPIA RPUSD3 RPUSD4 RSAD1 RTN4IP1 SAMM50 SARDH SARS2 SCO1 SCO2 SCP2 SDHA SDHAF1 SDHAF2 SDHAF4 SDHB SDHC SDHD SDR39U1 SDSL SELENOO SERAC1 SERHL2 SETD9 SFXN1 SFXN2 SFXN3 SFXN4 SFXN5 SHMT2 SIRT3 SIRT4 SIRT5 SLC25A1 SLC25A10 SLC25A11 SLC25A12 SLC25A13 SLC25A14 SLC25A15 SLC25A16 SLC25A19 SLC25A20 SLC25A21 SLC25A22 SLC25A23 SLC25A24 SLC25A25 SLC25A26 SLC25A27 SLC25A28 SLC25A29 SLC25A3 SLC25A30 SLC25A31 SLC25A32 SLC25A33 SLC25A34 SLC25A35 SLC25A36 SLC25A37 SLC25A38 SLC25A39 SLC25A4 SLC25A40 SLC25A41 SLC25A42 SLC25A43 SLC25A44 SLC25A45 SLC25A46 SLC25A47 SLC25A48 SLC25A5 SLC25A51 SLC25A53 SLC30A9 SLC8B1 SMDT1 SMIM20 SMIM8 SNAP29 SND1 SOD1 SOD2 SPATA19 SPATA20 SPG7 SPHK2 SPHKAP SPIRE1 SPR SPRYD4 SPTLC2 SQOR SSBP1 STAR STARD7 STOM STOML2 STX17 STYXL1 SUCLA2 SUCLG1 SUCLG2 SUGCT SUOX SUPV3L1 SURF1 SYNJ2BP TACO1 TAFAZZIN TAMM41 TARS2 TCAIM TDRKH TEFM TFAM TFB1M TFB2M THEM4 THEM5 THG1L THNSL1 TIMCC TIMM10 TIMM10B TIMM13 TIMM17A TIMM17B TIMM21 TIMM22 TIMM23 TIMM29 TIMM44 TIMM50 TIMM8A TIMM8B TIMMDC1 TK2 TMEM11 TMEM126A TMEM126B TMEM143 TMEM14C TMEM177 TMEM186 TMEM205 TMEM65 TMEM70 TMLHE TOMM20L TOMM22 TOMM34 TOMM40 TOMM40L TOMM5 TOMM6 TOMM7 TOMM70 TOP1MT TOP3A TRAP1 TRIT1 TRMT1 TRMT10C TRMT5 TRMT61B TRMU TRNT1 TRUB2 TSFM TSPO TST TSTD1 TTC19 TUFM TWNK TXN2 TXNRD1 TXNRD2 UCP1 UCP2 UCP3 UQCC1 UQCC2 UQCC3 UQCR10 UQCR11 UQCRB UQCRC1 UQCRC2 UQCRFS1 UQCRH UQCRQ USP30 VARS2 VDAC1 VDAC2 VDAC3 VPS13D VWA8 WARS2 XPNPEP3 YARS2 YBEY YME1L1 YRDC

Column: biolopen-14-061630-FileS1.xlsx-S3_File-HumanGeneStableID
Genes (1067): AADAT AARS2 AASS ABAT ABCA9 ABCB10 ABCB6 ABCB7 ABCB8 ABCD1 ABCD2 ABCD3 ABHD10 ABHD11 ACAA1 ACAA2 ACACB ACAD10 ACAD11 ACAD8 ACAD9 ACADL ACADM ACADS ACADSB ACADVL ACAT1 ACCS ACLY ACO2 ACOD1 ACOT11 ACOT13 ACOT2 ACOT7 ACOT9 ACP6 ACSF2 ACSF3 ACSL1 ACSL6 ACSM1 ACSM2B ACSM3 ACSM4 ACSM5 ACSS1 ACSS3 ADCK1 ADCK2 ADCK5 ADCY10 ADHFE1 AFG1L AFG3L2 AGK AGMAT AGPAT4 AGPAT5 AGXT AGXT2 AHCYL1 AIFM1 AIFM2 AIFM3 AK2 AK4 AKAP1 AKAP10 ALAS1 ALAS2 ALDH18A1 ALDH1B1 ALDH1L1 ALDH1L2 ALDH2 ALDH3A2 ALDH4A1 ALDH5A1 ALDH6A1 ALDH7A1 ALDH9A1 ALKBH1 ALKBH7 AMACR AMT ANGEL2 ANTKMT APEX1 APOO APOOL ARF5 ARG2 ARL2 ARMC10 ARMCX1 ARMCX2 ARMCX3 ARMCX6 ASPNAT ATAD1 ATAD3A ATP23 ATP5F1A ATP5F1B ATP5F1C ATP5F1D ATP5F1E ATP5IF1 ATP5MC2 ATP5MC3 ATP5ME ATP5MF ATP5MG ATP5MJ ATP5MK ATP5PB ATP5PD ATP5PF ATP5PO ATPAF1 ATPAF2 ATPSCKMT AUH AURKAIP1 BAD BAK1 BAX BBC3 BCAT2 BCKDHA BCKDHB BCKDK BCL2 BCL2A1 BCL2L1 BCL2L10 BCL2L11 BCL2L13 BCL2L2 BCO2 BCS1L BDH1 BID BLOC1S1 BNIP3 BNIP3L BOK BOLA1 BOLA3 BPHL C15orf61 C1QBP C2orf69 C5orf63 C6orf136 C8orf82 CA5A CA5B CARS2 CASP3 CASP8 CASP9 CAT CBR3 CBR4 CCDC127 CCDC51 CCDC90B CDK5RAP1 CEP89 CHCHD1 CHCHD10 CHCHD2 CHCHD3 CHCHD4 CHCHD5 CHCHD6 CHCHD7 CHDH CHPT1 CISD1 CKMT1A CKMT2 CLPB CLPP CLPX CLYBL CMC1 CMC2 CMC4 CMPK2 COA1 COA3 COA4 COA5 COA6 COA7 COA8 COASY COMT COMTD1 COQ10A COQ10B COQ2 COQ3 COQ4 COQ5 COQ6 COQ7 COQ8A COQ8B COQ9 COX10 COX11 COX14 COX15 COX16 COX17 COX18 COX19 COX20 COX4I1 COX4I2 COX5A COX5B COX6A1 COX6A2 COX6B1 COX6B2 COX7A1 COX7A2 COX7A2L COX7B COX7B2 COX7C COX8A COX8C COXFA4 COXFA4L3 CPOX CPS1 CPT1A CPT1B CPT1C CPT2 CRAT CRLS1 CROT CRY1 CRYZ CS CSKMT CYB5B CYB5R3 CYC1 CYP11A1 CYP24A1 CYP27A1 CYP27B1 D2HGDH DAP3 DARS2 DBI DBT DCAKD DCXR DDX28 DECR1 DELE1 DGUOK DHODH DHRS1 DHRS4 DHRS7B DHTKD1 DHX30 DIABLO DLAT DLD DLST DMAC2 DMAC2L DMGDH DMPK DNA2 DNAJA3 DNAJC11 DNAJC15 DNAJC19 DNAJC28 DNAJC30 DNAJC4 DNLZ DNM1L DTYMK DUS2 DUT EARS2 ECH1 ECHDC1 ECHDC2 ECHDC3 ECHS1 ECI1 ECI2 ECSIT EFHD1 EHHADH ELAC2 ENDOG EPHX2 ERAL1 ETFA ETFBKMT ETFDH ETFRF1 ETHE1 EXD2 EXOG FABP1 FAHD1 FAHD2A FAM162A FAM185A FARS2 FASN FASTK FASTKD1 FASTKD2 FASTKD3 FASTKD4 FASTKD5 FBXL4 FDPS FDX1 FDX2 FDXR FECH FH FHIT FIS1 FKBP10 FKBP8 FLAD1 FMC1 FOXRED1 FPGS FTMT FUNDC1 FUNDC2 FXN GADD45GIP1 GARS1 GATB GATC GATD3 GATM GCAT GCDH GCSH GDAP1 GFER GFM1 GFM2 GHITM GLOD4 GLRX2 GLRX5 GLS GLS2 GLUD1 GLYAT GLYCTK GOLPH3 GOT2 GPAM GPAT2 GPD2 GPT2 GPX1 GPX4 GRHPR GRPEL1 GRPEL2 GRSF1 GSR GSTK1 GSTZ1 GTPBP10 GTPBP3 GTPBP6 GUF1 GUK1 HADH HADHA HADHB HAGH HAO2 HARS2 HCCS HDHD3 HDHD5 HEBP1 HEMK1 HIBADH HIBCH HIGD1A HIGD2A HINT1 HINT2 HINT3 HMGCL HMGCS2 HOGA1 HPDL HSCB HSD17B10 HSD17B4 HSDL1 HSDL2 HSPA9 HSPE1 HTATIP2 HTRA2 IARS2 IBA57 IDE IDH2 IDH3A IDH3B IDH3G IDI1 IMMP1L IMMP2L IMMT ISCA1 ISCA2 ISCU ISOC2 IVD KARS1 KGD4 KMO KYAT3 L2HGDH LACTB LACTB2 LAP3 LARS2 LDHB LDHD LETM1 LETM2 LETMD1 LIAS LIG3 LIPT1 LIPT2 LONP1 LRPPRC LYPLA1 LYPLAL1 LYRM1 LYRM2 LYRM4 LYRM7 LYRM9 MACROD1 MAIP1 MALSU1 MAOA MAOB MARCHF5 MARS2 MAVS MCAT MCCC1 MCCC2 MCCD1 MCEE MCL1 MCRIP2 MCU MCUB MCUR1 MDH2 ME2 ME3 MECR METAP1D METTL15 METTL17 METTL4 METTL5 METTL8 MFF MFN1 MFN2 MGARP MGME1 MGST1 MGST3 MICOS10 MICOS13 MICU1 MICU2 MICU3 MIEF1 MIEF2 MIGA1 MIGA2 MIMS1 MIMS2 MIPEP MISO1 MIX23 MLYCD MMAA MMAB MMADHC MMUT MOCS1 MPC1 MPC1L MPC2 MPST MPV17 MPV17L MPV17L2 MRM2 MRPL10 MRPL11 MRPL12 MRPL13 MRPL15 MRPL16 MRPL17 MRPL18 MRPL19 MRPL2 MRPL20 MRPL21 MRPL22 MRPL23 MRPL24 MRPL27 MRPL28 MRPL3 MRPL30 MRPL32 MRPL33 MRPL34 MRPL35 MRPL36 MRPL37 MRPL38 MRPL39 MRPL40 MRPL41 MRPL42 MRPL43 MRPL44 MRPL46 MRPL47 MRPL48 MRPL49 MRPL50 MRPL51 MRPL52 MRPL53 MRPL54 MRPL55 MRPL57 MRPL58 MRPL9 MRPS10 MRPS11 MRPS12 MRPS14 MRPS15 MRPS16 MRPS17 MRPS18A MRPS18C MRPS2 MRPS21 MRPS22 MRPS23 MRPS24 MRPS25 MRPS26 MRPS27 MRPS28 MRPS30 MRPS31 MRPS33 MRPS34 MRPS35 MRPS5 MRPS6 MRPS7 MRPS9 MRRF MRS2 MSRA MSRB2 MSRB3 MTARC1 MTARC2 MTCH1 MTCH2 MTERF1 MTERF2 MTERF3 MTERF4 MTFMT MTFP1 MTFR1 MTFR1L MTFR2 MTG1 MTG2 MTHFD1L MTHFD2 MTHFD2L MTHFS MTIF2 MTIF3 MTO1 MTPAP MTRES1 MTRF1 MTRF1L MTRFR MTX1 MTX2 MTX3 MUL1 MUTYH MYG1 MYO19 NADK2 NAGS NARS2 NAXD NAXE NBR1 NDUFA1 NDUFA10 NDUFA11 NDUFA12 NDUFA13 NDUFA2 NDUFA3 NDUFA5 NDUFA6 NDUFA7 NDUFA8 NDUFA9 NDUFAB1 NDUFAF1 NDUFAF2 NDUFAF3 NDUFAF4 NDUFAF5 NDUFAF6 NDUFAF7 NDUFAF8 NDUFB1 NDUFB10 NDUFB11 NDUFB2 NDUFB3 NDUFB4 NDUFB5 NDUFB6 NDUFB7 NDUFB8 NDUFB9 NDUFC1 NDUFC2 NDUFS1 NDUFS2 NDUFS3 NDUFS4 NDUFS5 NDUFS6 NDUFS7 NDUFS8 NDUFV1 NDUFV2 NDUFV3 NEU4 NFS1 NFU1 NGRN NIF3L1 NIPSNAP1 NIPSNAP2 NIPSNAP3B NIT1 NIT2 NLN NLRX1 NME3 NME4 NME6 NMNAT3 NNT NOA1 NOCT NRDC NSUN2 NSUN3 NSUN4 NT5DC2 NT5DC3 NT5M NTHL1 NUBPL NUDT13 NUDT19 NUDT2 NUDT5 NUDT6 NUDT9 OAT OCIAD1 OCIAD2 OGDH OGDHL OGG1 OMA1 OPA1 OPA3 OSBPL1A OSGEPL1 OTC OXA1L OXCT1 OXLD1 OXNAD1 OXR1 OXSM PABPC5 PAICS PAM16 PANK2 PARK7 PARL PARS2 PC PCBD2 PCCA PCCB PCK2 PDE12 PDE2A PDF PDHA1 PDHA2 PDHB PDHX PDK1 PDK2 PDK3 PDK4 PDP1 PDP2 PDPR PDSS1 PDSS2 PET100 PET117 PEX11B PGAM5 PGS1 PHB1 PHB2 PHYH PICK1 PIF1 PINK1 PITRM1 PLD6 PLPBP PLSCR3 PMAIP1 PMPCA PMPCB PNKD PNPLA8 PNPO PNPT1 POLB POLDIP2 POLG POLG2 POLQ POLRMT PPA2 PPIF PPM1K PPOX PPTC7 PRDX2 PRDX3 PRDX4 PRDX5 PRDX6 PRELID1 PRELID2 PRELID3A PRELID3B PREPL PRIMPOL PRKACA PRKN PRODH PRODH2 PRORP PRSS35 PRXL2A PTCD1 PTCD2 PTCD3 PTGES2 PTGR3 PTPMT1 PTRH1 PTRH2 PUS1 PUSL1 PXMP2 PXMP4 PYCR1 PYCR2 PYURF QDPR QRSL1 QTRT1 RAB24 RAB5IF RARS2 RBFA RCC1L RDH13 RDH14 REXO2 RFK RHOT1 RHOT2 RIDA RMDN1 RMDN3 RMND1 RNASEH1 ROMO1 RPIA RPUSD3 RPUSD4 RSAD1 RTN4IP1 SAMM50 SARDH SARS2 SCO1 SCO2 SCP2 SDHA SDHAF1 SDHAF2 SDHAF4 SDHB SDHC SDHD SDR39U1 SDSL SELENOO SERAC1 SERHL2 SETD9 SFXN1 SFXN2 SFXN3 SFXN4 SFXN5 SHMT2 SIRT3 SIRT4 SIRT5 SLC25A1 SLC25A10 SLC25A11 SLC25A12 SLC25A13 SLC25A14 SLC25A15 SLC25A16 SLC25A19 SLC25A20 SLC25A21 SLC25A22 SLC25A23 SLC25A24 SLC25A25 SLC25A26 SLC25A27 SLC25A28 SLC25A29 SLC25A3 SLC25A30 SLC25A31 SLC25A32 SLC25A33 SLC25A34 SLC25A35 SLC25A36 SLC25A37 SLC25A38 SLC25A39 SLC25A4 SLC25A40 SLC25A41 SLC25A42 SLC25A43 SLC25A44 SLC25A45 SLC25A46 SLC25A47 SLC25A48 SLC25A5 SLC25A51 SLC25A53 SLC30A9 SLC8B1 SMDT1 SMIM20 SMIM8 SNAP29 SND1 SOD1 SPATA19 SPATA20 SPG7 SPHK2 SPHKAP SPIRE1 SPR SPRYD4 SPTLC2 SQOR SSBP1 STAR STARD7 STOM STOML2 STX17 STYXL1 SUCLA2 SUCLG1 SUCLG2 SUGCT SUOX SUPV3L1 SURF1 SYNJ2BP TACO1 TAFAZZIN TAMM41 TARS2 TCAIM TDRKH TEFM TFAM TFB1M TFB2M THEM4 THEM5 THG1L THNSL1 TIMCC TIMM10 TIMM10B TIMM13 TIMM17A TIMM17B TIMM21 TIMM22 TIMM23 TIMM29 TIMM44 TIMM50 TIMM8A TIMM8B TIMMDC1 TK2 TMEM11 TMEM126A TMEM126B TMEM143 TMEM14C TMEM177 TMEM186 TMEM205 TMEM65 TMEM70 TMLHE TOMM20L TOMM22 TOMM34 TOMM40 TOMM40L TOMM5 TOMM6 TOMM7 TOMM70 TOP1MT TOP3A TRAP1 TRIT1 TRMT1 TRMT10C TRMT5 TRMT61B TRMU TRNT1 TRUB2 TSFM TSPO TST TSTD1 TTC19 TUFM TWNK TXN2 TXNRD1 TXNRD2 UCP1 UCP2 UCP3 UQCC1 UQCC2 UQCC3 UQCC4 UQCR10 UQCR11 UQCRB UQCRC1 UQCRC2 UQCRFS1 UQCRH UQCRQ USP30 VARS2 VDAC1 VDAC2 VDAC3 VPS13D VWA8 WARS2 XPNPEP3 YARS2 YBEY YME1L1 YRDC

Column: biolopen-14-061630-FileS1.xlsx-S3_File-HumanSymbol
Genes (1080): AADAT AARS2 AASS ABAT ABCA9 ABCB10 ABCB6 ABCB7 ABCB8 ABCD1 ABCD2 ABCD3 ABHD10 ABHD11 ACAA1 ACAA2 ACACB ACAD10 ACAD11 ACAD8 ACAD9 ACADL ACADM ACADS ACADSB ACADVL ACAT1 ACCS ACLY ACO2 ACOD1 ACOT11 ACOT13 ACOT2 ACOT7 ACOT9 ACP6 ACSF2 ACSF3 ACSL1 ACSL6 ACSM1 ACSM2B ACSM3 ACSM4 ACSM5 ACSS1 ACSS3 ADCK1 ADCK2 ADCK5 ADCY10 ADHFE1 AFG1L AFG3L2 AGK AGMAT AGPAT4 AGPAT5 AGXT AGXT2 AHCYL1 AIFM1 AIFM2 AIFM3 AK2 AK4 AKAP1 AKAP10 ALAS1 ALAS2 ALDH18A1 ALDH1B1 ALDH1L1 ALDH1L2 ALDH2 ALDH3A2 ALDH4A1 ALDH5A1 ALDH6A1 ALDH7A1 ALDH9A1 ALKBH1 ALKBH7 AMACR AMT ANGEL2 ANTKMT APEX1 APOO APOOL ARF5 ARG2 ARL2 ARMC10 ARMCX1 ARMCX2 ARMCX3 ARMCX6 ASPNAT ATAD1 ATAD3A ATP23 ATP5F1A ATP5F1B ATP5F1C ATP5F1D ATP5F1E ATP5IF1 ATP5MC2 ATP5MC3 ATP5ME ATP5MF ATP5MG ATP5MJ ATP5MK ATP5PB ATP5PD ATP5PF ATP5PO ATPAF1 ATPAF2 ATPSCKMT AUH AURKAIP1 BAD BAK1 BAX BBC3 BCAT2 BCKDHA BCKDHB BCKDK BCL2 BCL2A1 BCL2L1 BCL2L10 BCL2L11 BCL2L13 BCL2L2 BCO2 BCS1L BDH1 BID BLOC1S1 BNIP3 BNIP3L BOK BOLA1 BOLA3 BPHL C15orf61 C1QBP C2orf69 C5orf63 C6orf136 C8orf82 CA5A CA5B CARS2 CASP3 CASP8 CASP9 CAT CBR3 CBR4 CCDC127 CCDC51 CCDC90B CDK5RAP1 CEP89 CHCHD1 CHCHD10 CHCHD2 CHCHD3 CHCHD4 CHCHD5 CHCHD6 CHCHD7 CHDH CHPT1 CISD1 CKMT1A CKMT2 CLPB CLPP CLPX CLYBL CMC1 CMC2 CMC4 CMPK2 COA1 COA3 COA4 COA5 COA6 COA7 COA8 COASY COMT COMTD1 COQ10A COQ10B COQ2 COQ3 COQ4 COQ5 COQ6 COQ7 COQ8A COQ8B COQ9 COX10 COX11 COX14 COX15 COX16 COX17 COX18 COX19 COX20 COX4I1 COX4I2 COX5A COX5B COX6A1 COX6A2 COX6B1 COX6B2 COX7A1 COX7A2 COX7A2L COX7B COX7B2 COX7C COX8A COX8C COXFA4 COXFA4L3 CPOX CPS1 CPT1A CPT1B CPT1C CPT2 CRAT CRLS1 CROT CRY1 CRYZ CS CSKMT CYB5B CYB5R3 CYC1 CYP11A1 CYP24A1 CYP27A1 CYP27B1 D2HGDH DAP3 DARS2 DBI DBT DCAKD DCXR DDX28 DECR1 DELE1 DGUOK DHODH DHRS1 DHRS4 DHRS7B DHTKD1 DHX30 DIABLO DLAT DLD DLST DMAC2 DMAC2L DMGDH DMPK DNA2 DNAJA3 DNAJC11 DNAJC15 DNAJC19 DNAJC28 DNAJC30 DNAJC4 DNLZ DNM1L DTYMK DUS2 DUT EARS2 ECH1 ECHDC1 ECHDC2 ECHDC3 ECHS1 ECI1 ECI2 ECSIT EFHD1 EHHADH ELAC2 ENDOG EPHX2 ERAL1 ETFA ETFBKMT ETFDH ETFRF1 ETHE1 EXD2 EXOG FABP1 FAHD1 FAHD2A FAM162A FAM185A FARS2 FASN FASTK FASTKD1 FASTKD2 FASTKD3 FASTKD4 FASTKD5 FBXL4 FDPS FDX1 FDX2 FDXR FECH FH FHIT FIS1 FKBP10 FKBP8 FLAD1 FMC1 FOXRED1 FPGS FTMT FUNDC1 FUNDC2 FXN GADD45GIP1 GARS1 GATB GATC GATD3 GATM GCAT GCDH GCSH GDAP1 GFER GFM1 GFM2 GHITM GLOD4 GLRX2 GLRX5 GLS GLS2 GLUD1 GLYAT GLYCTK GOLPH3 GOT2 GPAM GPAT2 GPD2 GPT2 GPX1 GPX4 GRHPR GRPEL1 GRPEL2 GRSF1 GSR GSTK1 GSTZ1 GTPBP10 GTPBP3 GTPBP6 GUF1 GUK1 HADH HADHA HADHB HAGH HAO2 HARS2 HCCS HDHD3 HDHD5 HEBP1 HEMK1 HIBADH HIBCH HIGD1A HIGD2A HINT1 HINT2 HINT3 HMGCL HMGCS2 HOGA1 HPDL HSCB HSD17B10 HSD17B4 HSDL1 HSDL2 HSPA9 HSPE1 HTATIP2 HTRA2 IARS2 IBA57 IDE IDH2 IDH3A IDH3B IDH3G IDI1 IMMP1L IMMP2L IMMT ISCA1 ISCA2 ISCU ISOC2 IVD KARS1 KGD4 KMO KYAT3 L2HGDH LACTB LACTB2 LAP3 LARS2 LDHB LDHD LETM1 LETM2 LETMD1 LIAS LIG3 LIPT1 LIPT2 LONP1 LRPPRC LYPLA1 LYPLAL1 LYRM1 LYRM2 LYRM4 LYRM7 LYRM9 MACROD1 MAIP1 MALSU1 MAOA MAOB MARCHF5 MARS2 MAVS MCAT MCCC1 MCCC2 MCCD1 MCEE MCL1 MCRIP2 MCU MCUB MCUR1 MDH2 ME2 ME3 MECR METAP1D METTL15 METTL17 METTL4 METTL5 METTL8 MFF MFN1 MFN2 MGARP MGME1 MGST1 MGST3 MICOS10 MICOS13 MICU1 MICU2 MICU3 MIEF1 MIEF2 MIGA1 MIGA2 MIMS1 MIMS2 MIPEP MISO1 MIX23 MLYCD MMAA MMAB MMADHC MMUT MOCS1 MPC1 MPC1L MPC2 MPST MPV17 MPV17L MPV17L2 MRM2 MRPL10 MRPL11 MRPL12 MRPL13 MRPL15 MRPL16 MRPL17 MRPL18 MRPL19 MRPL2 MRPL20 MRPL21 MRPL22 MRPL23 MRPL24 MRPL27 MRPL28 MRPL3 MRPL30 MRPL32 MRPL33 MRPL34 MRPL35 MRPL36 MRPL37 MRPL38 MRPL39 MRPL40 MRPL41 MRPL42 MRPL43 MRPL44 MRPL46 MRPL47 MRPL48 MRPL49 MRPL50 MRPL51 MRPL52 MRPL53 MRPL54 MRPL55 MRPL57 MRPL58 MRPL9 MRPS10 MRPS11 MRPS12 MRPS14 MRPS15 MRPS16 MRPS17 MRPS18A MRPS18C MRPS2 MRPS21 MRPS22 MRPS23 MRPS24 MRPS25 MRPS26 MRPS27 MRPS28 MRPS30 MRPS31 MRPS33 MRPS34 MRPS35 MRPS5 MRPS6 MRPS7 MRPS9 MRRF MRS2 MSRA MSRB2 MSRB3 MT-ATP6 MT-ATP8 MT-CO1 MT-CO2 MT-CO3 MT-CYB MT-ND1 MT-ND2 MT-ND3 MT-ND4 MT-ND4L MT-ND5 MT-ND6 MTARC1 MTARC2 MTCH1 MTCH2 MTERF1 MTERF2 MTERF3 MTERF4 MTFMT MTFP1 MTFR1 MTFR1L MTFR2 MTG1 MTG2 MTHFD1L MTHFD2 MTHFD2L MTHFS MTIF2 MTIF3 MTO1 MTPAP MTRES1 MTRF1 MTRF1L MTRFR MTX1 MTX2 MTX3 MUL1 MUTYH MYG1 MYO19 NADK2 NAGS NARS2 NAXD NAXE NBR1 NDUFA1 NDUFA10 NDUFA11 NDUFA12 NDUFA13 NDUFA2 NDUFA3 NDUFA5 NDUFA6 NDUFA7 NDUFA8 NDUFA9 NDUFAB1 NDUFAF1 NDUFAF2 NDUFAF3 NDUFAF4 NDUFAF5 NDUFAF6 NDUFAF7 NDUFAF8 NDUFB1 NDUFB10 NDUFB11 NDUFB2 NDUFB3 NDUFB4 NDUFB5 NDUFB6 NDUFB7 NDUFB8 NDUFB9 NDUFC1 NDUFC2 NDUFS1 NDUFS2 NDUFS3 NDUFS4 NDUFS5 NDUFS6 NDUFS7 NDUFS8 NDUFV1 NDUFV2 NDUFV3 NEU4 NFS1 NFU1 NGRN NIF3L1 NIPSNAP1 NIPSNAP2 NIPSNAP3B NIT1 NIT2 NLN NLRX1 NME3 NME4 NME6 NMNAT3 NNT NOA1 NOCT NRDC NSUN2 NSUN3 NSUN4 NT5DC2 NT5DC3 NT5M NTHL1 NUBPL NUDT13 NUDT19 NUDT2 NUDT5 NUDT6 NUDT9 OAT OCIAD1 OCIAD2 OGDH OGDHL OGG1 OMA1 OPA1 OPA3 OSBPL1A OSGEPL1 OTC OXA1L OXCT1 OXLD1 OXNAD1 OXR1 OXSM PABPC5 PAICS PAM16 PANK2 PARK7 PARL PARS2 PC PCBD2 PCCA PCCB PCK2 PDE12 PDE2A PDF PDHA1 PDHA2 PDHB PDHX PDK1 PDK2 PDK3 PDK4 PDP1 PDP2 PDPR PDSS1 PDSS2 PET100 PET117 PEX11B PGAM5 PGS1 PHB1 PHB2 PHYH PICK1 PIF1 PINK1 PITRM1 PLD6 PLPBP PLSCR3 PMAIP1 PMPCA PMPCB PNKD PNPLA8 PNPO PNPT1 POLB POLDIP2 POLG POLG2 POLQ POLRMT PPA2 PPIF PPM1K PPOX PPTC7 PRDX2 PRDX3 PRDX4 PRDX5 PRDX6 PRELID1 PRELID2 PRELID3A PRELID3B PREPL PRIMPOL PRKACA PRKN PRODH PRODH2 PRORP PRSS35 PRXL2A PTCD1 PTCD2 PTCD3 PTGES2 PTGR3 PTPMT1 PTRH1 PTRH2 PUS1 PUSL1 PXMP2 PXMP4 PYCR1 PYCR2 PYURF QDPR QRSL1 QTRT1 RAB24 RAB5IF RARS2 RBFA RCC1L RDH13 RDH14 REXO2 RFK RHOT1 RHOT2 RIDA RMDN1 RMDN3 RMND1 RNASEH1 ROMO1 RPIA RPUSD3 RPUSD4 RSAD1 RTN4IP1 SAMM50 SARDH SARS2 SCO1 SCO2 SCP2 SDHA SDHAF1 SDHAF2 SDHAF4 SDHB SDHC SDHD SDR39U1 SDSL SELENOO SERAC1 SERHL2 SETD9 SFXN1 SFXN2 SFXN3 SFXN4 SFXN5 SHMT2 SIRT3 SIRT4 SIRT5 SLC25A1 SLC25A10 SLC25A11 SLC25A12 SLC25A13 SLC25A14 SLC25A15 SLC25A16 SLC25A19 SLC25A20 SLC25A21 SLC25A22 SLC25A23 SLC25A24 SLC25A25 SLC25A26 SLC25A27 SLC25A28 SLC25A29 SLC25A3 SLC25A30 SLC25A31 SLC25A32 SLC25A33 SLC25A34 SLC25A35 SLC25A36 SLC25A37 SLC25A38 SLC25A39 SLC25A4 SLC25A40 SLC25A41 SLC25A42 SLC25A43 SLC25A44 SLC25A45 SLC25A46 SLC25A47 SLC25A48 SLC25A5 SLC25A51 SLC25A53 SLC30A9 SLC8B1 SMDT1 SMIM20 SMIM8 SNAP29 SND1 SOD1 SOD2 SPATA19 SPATA20 SPG7 SPHK2 SPHKAP SPIRE1 SPR SPRYD4 SPTLC2 SQOR SSBP1 STAR STARD7 STOM STOML2 STX17 STYXL1 SUCLA2 SUCLG1 SUCLG2 SUGCT SUOX SUPV3L1 SURF1 SYNJ2BP TACO1 TAMM41 TARS2 TCAIM TDRKH TEFM TFAM TFB1M TFB2M THEM4 THEM5 THG1L THNSL1 TIMCC TIMM10 TIMM10B TIMM13 TIMM17A TIMM17B TIMM21 TIMM22 TIMM23 TIMM29 TIMM44 TIMM50 TIMM8A TIMM8B TIMMDC1 TK2 TMEM11 TMEM126A TMEM126B TMEM143 TMEM14C TMEM177 TMEM186 TMEM205 TMEM65 TMEM70 TMLHE TOMM20L TOMM22 TOMM34 TOMM40 TOMM40L TOMM5 TOMM6 TOMM7 TOMM70 TOP1MT TOP3A TRAP1 TRIT1 TRMT1 TRMT10C TRMT5 TRMT61B TRMU TRNT1 TRUB2 TSFM TSPO TST TSTD1 TTC19 TUFM TWNK TXN2 TXNRD1 TXNRD2 UCP1 UCP2 UCP3 UQCC1 UQCC2 UQCC3 UQCC4 UQCR10 UQCR11 UQCRB UQCRC1 UQCRC2 UQCRFS1 UQCRH UQCRQ USP30 VARS2 VDAC1 VDAC2 VDAC3 VPS13D VWA8 WARS2 XPNPEP3 YARS2 YBEY YME1L1 YRDC
